Paper: PMC10757952
Source: Rummagene, which extracts columns of genes from supplementary tables. Genes are given as human symbols even where the study used another organism, and not in the table's order.

Column: Table2.XLSX-results-Supplementary_Table_S2_Rare_deleterious_variants_in_LVOTO_patients
Caption: Click here for additional data file
Genes (32): MFHAS1, POU6F2, PTH2R, ZCCHC3, TRERF1, ZNF282, KRT86, GOLM2, ARID3A, GATA5, RIMS4, PWWP2A, LHX2, MYO6, ZC3H3, VEGFA, FAM43B, BMP2K, HAS1, LRRC10B, SRRT, TM9SF3, MAFG, USP8, PIP4K2B, FOXD3, COPS6, INSM2, NANP, GATA6, PRDM13, DMKN

Column: Table1.XLSX-Sheet1-Supplementary_Table_S1_Gene-based_burden_test
Caption: Click here for additional data file
Genes (32): SRRT, MAFG, PRDM13, INSM2, ARID3A, HAS1, RIMS4, BMP2K, WDR89, MYO6, POU6F2, DMKN, ZC3H3, USP8, ZNF282, GATA6, KRT86, FOXD3, LRRC10B, VEGFA, MFHAS1, PWWP2A, NANP, GOLM2, FAM43B, COPS6, TM9SF3, TRERF1, PTH2R, GATA5, LHX2, PIP4K2B

Column: Table3.XLSX-Table5-Supplementary_Table_S3_Known_OFT_malformation-related_genes
Caption: Click here for additional data file
Genes (142): AFF4, SETD5, ZEB2, GPC3, NOTCH2, NR2F2, MYBPC3, NPHP3, INVS, FOXC1, SMG9, ARID1B, TMEM260, FOXH1, SMC1A, RAB23, ZFPM2, HDAC8, SOS1, HAAO, TAB2, TFAP2B, RBFOX2, UBR1, ESCO2, KDM2B, TXNL4A, BCOR, ANKRD11, JAG1, TBX1, SMAD6, SMARCE1, HAND2, ACVR2B, PIGL, SALL4, TGFBR2, SMC3, CDK13, MESP1, KAT6B, NPHP4, ZIC3, FBN1, ACTC1, ADAMTS10, NKX2-6, CFC1, NIPBL, PRDM6, HNRNPK, NOTCH1, MAP3K7, ARID1A, PIGV, DOCK6, HRAS, LTBP2, SON, EFTUD2, HAND1, RIT1, EHMT1, RAD21, NKX2-5, STRA6, DNAH11, MYH6, NF1, BMPR2, KRAS, PKD1L1, MEIS2, TBX5, GDF1, FLNA, PBX1, ELN, CHST14, DNAH5, DLL4, THOC6, CHD7, FOXP1, NONO, TRAF7, WASHC5, EVC, BRAF, EVC2, GATA4, SALL1, PRKD1, SHOC2, MAP2K1, CREBBP, TGFBR1, GLI3, LZTR1, RAF1, KMT2D, ABL1, KANSL1, MAP2K2, GATA6, KAT6A, CRELD1, SMAD3, RERE, KDR, PRKACB, MYH11, EP300, SMARCA4, SMAD4, NRAS, CHD4, NODAL, MYH7, B3GAT3, FLT4, PTPN11, NSD1, MED12, NUP188, MED13L, KDM6A, KMT2A, FOXC2, ACVR1, PITX2, SF3B4, FGFR2, SMARCB1, SMAD2, TLL1, GJA1, KYNU, CITED2, TBX20, GATA5
